Paper: PMC12284524
Gene lists read by software from the paper's tables and supplementary files (Rummagene). Names were converted to human gene symbols, whatever the organism studied; row order is not kept.

Column: mmc1.docx-1-Correction_with_YAP_Gene
Genes (48): ACTN4, AGO1, ARID1A, BCLAF1, CNOT7, CREBBP, E2F7, EHF, ELK3, ERF, ERG, FOXK2, FOXM1, FOXO1, HIF1A, HNRNPLL, LHX9, MEF2D, MITF, MYC, NFE2L1, NKRF, NMI, PCBP1, PLAG1, POSTN, PRPF4, RBM15, RUNX1, SALL4, SIX4, SMARCA1, SMARCA2, SMG7, SNW1, SOX7, SOX9, SP1, SP3, SRF, STAT3, STRAP, TCF7L1, TFAP2C, TWIST1, TWIST2, USP22, ZFP36L1

Column: mmc1.docx-1-Correction_with_YAP_Gene_1
Genes (13): CCAR2, ESRRG, FOXA1, HMGN3, HOXC6, MYB, PRMT1, SAFB2, SMARCA4, SNRNP70, SOX4, TFAP4, UBE2L3

Column: mmc1.docx-2-Gene
Genes (21): AR, BCL6, E2F7, EHF, FOXA1, FOXO1, FOXP1, FOXQ1, GATA3, GLI1, HMGA1, HNRNPLL, IKZF2, MYB, POSTN, SALL4, SMARCA1, SOX4, SOX7, TFAP2C, TLE4
